Paper: PMC12754149
Source: Rummagene, which extracts columns of genes from supplementary tables. Genes are given as human symbols even where the study used another organism, and not in the table's order.

Column: wjg-31-46-113172.nxml-Table_1-Biomarker; wjg-31-46-113172.nxml-Table_3-Unnamed_0; wjg-31-46-113172.nxml-Table_4-Unnamed_0
Genes (11): CCL2, IL22, IL18, TSLP, CCL5, CCL17, CCL3, CXCL2, CXCL1, CCL7, CXCL9
